Paper: PMC6264278
Source: Rummagene, which extracts columns of genes from supplementary tables. Genes are given as human symbols even where the study used another organism, and not in the table's order.

Column: molecules-16-06591.nxml--Enzymes
Caption: for each metabolite. SRM transitions for the metabolites and internal standard are summarized in **Table 3**  LC/MS/MS measurement conditions for drug oxidation catalyzed by human CYP and drug glucuronidation catalyzed by human UGTCYP1A2CYP2A6CYP2C8CYP2C9CYP2C19CYP2D6CYP3AUGT1A1UGT1A4UGT1A9UGT2B7
Genes (11): CYP2D6, CYP2C19, UGT1A9, CYP2A6, CYP1A2, UGT2B7, CYP3A4, UGT1A4, CYP2C9, UGT1A1, CYP2C8
